Paper: PMC6565754 (part 1 of 2)
Source: Rummagene, which extracts columns of genes from supplementary tables. Genes are given as human symbols even where the study used another organism, and not in the table's order.

Column: mmc2.xlsx-Tabelle1-intersection
Caption: in differentiated (d15) versus undifferentiated iPSCs (d0) and in intestine versus undifferentiated (d0) iPSCs (**Table S3**)  Table S3. Genelist 2-Fold Upregulated d0 versus Adult Intestine, Related to Figure 2
Genes (1892): SERINC1, C19orf33, HOXA3, NRIP1, GSTA5, FAM110D, ABCC3, ARL6IP5, AVPI1, RXRA, IL18, CES1, ANXA8L1, ISG20, CHDH, MAP6, ZNF44, TMEM50B, ZNF436, SLC12A7, ARLN, CHMP3, BHLHE40, ACCS, CEP104, PKP3, MVP, NTF3, ANGPT2, IL17D, POPDC2, ABHD2, ESPN, IL11RA, MR1, ITGA1, CYP3A7, FDX1, ZZEF1, NAIP, OSBP2, TCIRG1, SORCS2, ITIH4, IFI35, ZEB1, MAPK13, PPP1R16A, APBA1, SP5, MSRA, LOXL4, ACE, MORC4, MBP, PPFIBP2, DNASE1L3, INPP1, IRF1, GOSR2, STARD5, TP53INP2, SYNE1, HOXB6, SLC30A4, LIMCH1, PTH1R, PCYT2, ADAMTS9, TST, CYP2C9, ERAP2, KAT2B, FHIP1B, SLC35A3, TXNDC11, GPR132, ITPKA, SLC7A4, PURA, PMVK, LMBRD1, CDH11, DNAJB12, RAB5B, INF2, POFUT1, SAT1, SLC22A4, NCKAP5, GLTPD2, GCNT1, TECPR1, RNPEPL1, MTFR1L, TMEM106C, SLC31A2, CCDC102B, AKR1C3, SMAD3, MID2, PLBD1, TM4SF5, SP100, NADK2, ARL4C, NDRG1, SLC17A4, LRRC32, GUK1, IL10RB, FZR1, TIMM13, DUSP3, SLC39A11, PGCKA1, GUCD1, PALMD, TM9SF1, KBTBD11, THNSL2, A1CF, SNORC, GCNT3, KCTD12, KLHL29, KALRN, RNASE4, ZNF503, COPZ2, ACOX2, ACOT1, ASIC2, SLC30A10, SQOR, C1QTNF3, IRF8, HIPK2, SUSD6, ABO, ZFHX3, PDE4DIP, BMP5, MAP1LC3A, SLC35G1, CLIC3, CALCOCO2, BNIP5, PARVA, FBXO17, CTSD, BDKRB2, ABR, OXER1, FKBP9, WIPF1, KIAA0513, FREM1, FAM20C, RALB, CD163, SPINK1, IL1R1, AGMAT, MAN1A1, ATP7B, CCDC85A, HSBP1L1, SNAI2, PIGZ, DERL3, KAZALD1, MUC20, GDF10, FMOD, TMEM184A, LGALS3, LAMB2, RAB27A, DLG1, STARD13, ETFDH, EGFLAM, NRGN, ITPRID2, PNLIPRP2, TMEM164, ERICH4, TNRC18, SEMA3C, SLC30A2, BTBD9, RPS6KA3, MSRB3, CNTN6, LPIN2, ROM1, ISX, PRSS3, PHLDB3, DKK4, TIRAP, CELF6, IGIP, PER2, ERLN, IL6ST, TENT5A, CD7, VSX1, BTBD6, AMER3, C11orf52, RASSF4, PHF11, RASA4B, MEIS2, TKFC, RGN, CARD9, GPX3, MUSTN1, LAMA3, CDX2, NOSTRIN, CYP3A5, HOXB5, KANK4, NBEAL1, ENTPD7, STK3, BCAS1, MALL, ZNF789, NDFIP1, FRK, NDUFC2, SLC26A3, CASP4, CASP10, BMP2, FBXL8, NAGPA, MROH2A, FAM25A, TBC1D12, MINDY1, TMEM8B, SIDT2, ARRDC3, DAB1, VPS9D1, TSPAN10, CLDN3, CCDC142, MAPK3, NMNAT1, CLDN18, SMAP2, VAPB, MAP3K20, CAST, NDRG2, GNPTG, RASSF6, LNPEP, MPP1, CASP7, G0S2, CRYBA2, PLB1, HOXB4, GOLT1A, ANO10, GTF2IRD2, ARSL, SEL1L, SLCO2B1, SIRT2, SELENOP, ZDHHC9, CDYL2, IL10RA, FBXL17, FXYD3, EFEMP2, HHAT, PYROXD1, KLF2, MBD2, CNDP1, PDGFC, FBRS, ELF3, H2BC12, TTR, HKDC1, SLC8A1, DNPH1, HPS1, ANKRD13A, TACC2, ANXA11, IQCE, BCL2, DSP, KLF9, EPS8L3, GLYCTK, TMPRSS2, IGFBP5, ACACB, YIF1B, IGF2, SCML4, PDE8A, RBKS, SPSB1, RIOK3, PAOX, PIP5K1B, ARHGAP26, GATA5, GSN, RBM4B, TPP1, RAB26, CRAT, PITX1, NOXA1, UQCR10, ATG4A, KDELR2, EXOC3L4, LY9, SLC18A3, GC, GUCY2C, AQP1, P4HA2, SLC40A1, RBM47, GLOD5, SBSPON, GTF2IRD2B, LPGAT1, S100A6, TEX261, LRRC19, FZD1, GHR, GUCA2B, MOB3C, C1S, TMBIM4, CHMP4C, SAR1B, ALDH3A2, ZMYND15, EPAS1, CD244, LEAP2, MRO, PRTFDC1, IFIT2, HLA-DPA1, ARID5B, DDRGK1, CD302, NADSYN1, PTK6, NR5A2, CDHR3, SOS2, SIK1, NRG2, CBLN3, RAB22A, NAT2, ACR, ZBED3, MYOF, ZG16, UBD, TBX2, GUCY1A1, REEP6, CRADD, NHERF4, SLC43A2, PBLD, TGFB3, LAMB3, DHRS4, HMOX1, KCTD16, COL12A1, ZNF655, PFN4, SARM1, CAPN2, ASXL1, BCL2L15, EHD1, COL4A2, TFEB, SLC35D1, SCUBE2, CAPN3, TMEM236, MMP1, FAAH, MYORG, SGK1, DPEP1, B3GNT5, KCNK10, KHK, SEPTIN8, CPS1, ERBB3, MGLL, SYVN1, OGG1, BPIFB2, MECOM, ANGPTL4, CDH16, LMTK1, LIPA, C2orf72, NENF, RARA, S100A2, ITLN1, TMED4, CD72, GJB1, RETSAT, SLC51B, ALPI, SNAP29, PPM1M, KIF16B, LURAP1L, CCDC159, C11orf24, TOM1, RIN3, SUCLG1, PGP, MYO1A, ST14, TRIM66, ABCA1, FBLN5, HSD3B7, HYI, FASTK, KCNA3, ECHDC2, KCNAB1, ACY3, FOXA2, PLIN5, MYO1D, PEPD, CD164, SLC38A10, SRPX2, SLC66A2, ZBTB16, HP, ZG16B, IRF2BP2, TMEM214, ZDHHC14, SPR, SBDS, PAG1, CFTR, AHNAK2, TUSC1, MFN2, PCSK6, PPP1R14A, TESK1, THBD, PPCS, P2RY6, CCDC57, NCOA1, S100Z, TRIM50, AKR1B10, SYNJ2, LOXL1, APOBEC3F, POLD4, TSPAN7, TSPAN14, TM4SF4, NPC1L1, TBX3, BST1, NIPSNAP3A, EDN1, SERPINA1, MAVS, PPP1R3G, CDHR5, APOLD1, SH3RF2, C1orf198, SURF4, COMMD3, ESAM, MAPK10, MFSD1, DIO2, RNASEL, SMAD9, MTSS1, TRIM38, LRRC3, TSHZ1, ADCK5, TMEM88, FBXO31, LAMP2, ATP1A4, SLC23A3, NCSTN, LEPROT, SLC25A16, SLC35D2, PRR15L, ACTL10, CXCR3, TFF1, CLDN7, SRSF8, LPIN3, CCNDBP1, PRNP, CD59, TRAK1, EGFL8, OR10H2, NBPF3, BMP8B, DENND2D, SCN3B, MTCH2, MROH7, FNIP2, PCYT1A, TMC4, ADAMTS17, LYST, ANXA2R, EGFR, DBNL, GRAMD1B, KIF13B, NAALADL2, ACAA1, GSTM2, MB, MTTP, ENTPD6, ERN1, DHRS1, ID2, DHRS11, LAD1, TMEM144, CA3, UGT2B10, PLIN2, FOXA1, TRPM6, CYS1, STAT4, ARSD, TMEM25, RAI1, ACADVL, OXT, GDA, PHETA1, MOB3A, DEPP1, ENDOD1, ELMOD3, MAB21L4, RETREG1, TFF2, PLA1A, RFK, TMEM175, CCL15, PCK1, CALM1, JAML, SLC5A9, SMARCD3, ABCD1, SLC6A19, PGPEP1, MBNL3, WNT5B, MEIS1, CIB1, CD68, TCIM, ADH1C, ARHGEF16, ABCC9, CCL25, GDPGP1, SYTL4, PRICKLE2, RBP1, MAPKBP1, PPP1R12B, ITGA11, PRSS1, FSTL3, SLC52A1, MYH7, BTNL3, STARD10, SLAMF1, MAP3K11, FCGR2C, SLC44A3, NCMAP, SLC16A4, MOGAT3, CSGALNACT1, TMT1A, SULT1C2, TYRP1, PROS1, SLC36A1, SIRPA, PLIN3, SCMH1, RPH3AL, SLC4A4, DPP7, APOB, BPNT2, FCGRT, DESI1, HCFC2, ENTPD3, STAB1, PCGF5, ABHD15, XPNPEP2, AKR1C1, SERP2, SPRR2A, GPR39, NCOA6, SMPX, UNC5CL, FOXP1, OAT, SH3BGRL2, TMEM167B, SNX29, GSAP, FRZB, PDLIM5, KCNE3, MAOB, TET2, ARHGEF10L, SDSL, PRKCE, MEGF9, DGLUCY, KCND3, NRP1, FOXD2, BORCS6, TTBK1, TMIGD1, SLC44A4, CIDEB, CISH, ZHX1, CTSO, ALOX5AP, TMEM120A, PIK3R1, SOWAHA, HSD17B11, CCDC120, ETFB, ST3GAL1, BCL2L14, PCBP4, ANXA2, LIPH, SIMC1, CXCL16, TRAF3IP3, XDH, LMF2, HIP1R, TK2, RHOU, CTF1, ASB8, ATP6V0A1, CFI, GPER1, TNFSF13B, SCGN, PPP3CC, PLPBP, GBA3, CEBPA, NAGA, FAM241A, WDFY4, MAN1A2, IYD, TRPV1, LY75, DNHD1, SERPINA3, ITM2B, HDAC6, EMILIN2, ASPA, EFNA1, CST5, FOSL2, COLEC12, BPNT1, TTC7A, RHOC, PLEKHA6, PTGDR, ST6GALNAC1, CKMT2, WNT5A, SOX6, RASGEF1B, IL6R, SPON1, PID1, ARHGAP31, CYP2C18, DTX3L, CRYL1, BMI1, FLCN, KLC4, MAST4, NHLRC4, CSF1R, USH1C, SULT1A2, CIDEC, ENPP7, CYP4B1, FMO3, ADM2, ENOSF1, TMEM37, SLC25A10, RELN, PON2, ATP6V0D1, TRIM25, PLA2G1B, DMRTC1, ANKRD29, EMP1, NRAP, GOLGA1, NABP1, UBAP1L, F10, TOM1L2, EPCAM, BTK, TMEM86B, C2, PDE4D, NAT8, PLEK2, RAP1A, SUSD2, GBP2, ACOX1, USP40, RIN2, SMPDL3A, CLTB, OLFML1, PDZK1IP1, MLXIPL, ZBTB38, NXF3, AQP11, FOXQ1, LCP1, IGSF23, TMEM179B, TMEM176A, SLC28A2, MBNL2, DENND1B, MBD6, GPR37L1, ACSL5, SLC2A4RG, TMBIM1, EYA1, UBE2J1, CHPT1, CTSH, SOSTDC1, ARHGAP18, APOA4, SRC, MYDGF, IRF9, UGT1A8, MSR1, KCNJ8, VSIR, SHMT1, SUMF1, PCSK1N, ABCG5, CYB5A, TMEM139, MITF, TM4SF1, SYNE3, CAV2, MBNL1, ARPIN, TLR2, RPS6KA2, ALDH2, SEMA5A, SLC7A9, IER5L, SERF2, JOSD1, SUSD1, PLEKHA2, CFLAR, GIT2, TUBAL3, CCL20, PRR15, LOX, GGTLC2, HYCC2, ADGRG1, APOC2, FBXO9, CCDC167, AMFR, ALDH3B1, MATN2, NFKBIZ, GALM, EXOC7, ATP1A1, FGFBP1, NNT, RNF207, MYO10, GOLIM4, CCDC125, C1QTNF6, SLN, FBXW5, SLC23A1, CD99, AHNAK, SLC2A9, ENTPD8, IGF1, DDC, DMTN, PTGR3, TFPI, TF, SLC7A7, CHST13, ABAT, ASPG, BORCS8, ADGRD1, DAZAP2, ANKMY1, TSC22D3, CYP1B1, SOAT2, NCALD, ELF1, GBF1, DOP1B, TGOLN2, MAP1A, RETREG2, LIN37, PTTG1IP, HLA-E, F2RL2, NUPR1, UPB1, CTBS, MYOM2, SLC22A5, GATA4, GATM, KRT19, MAN2A2, SPRR1A, SIGIRR, CTAGE4, DOCK8, SLC6A5, INPP4B, SELENBP1, ATRN, FAM107B, ATXN1, DHRS3, PRDM6, CD8B, HACL2, CFAP410, DUSP28, RER1, ANO9, SLC3A1, RNF43, SLC19A3, SERPINA6, RARRES1, MED8, AGPAT2, SLC5A11, OPTN, FAM3B, IL13RA1, DAGLA, KDM6B, HSPA6, CCL4L2, CSTPP1, FBXO4, NPNT, PAM, AK2, CNPPD1, YAF2, NHERF1, PTGR1, TAOK3, GPR146, MLLT6, LPCAT3, OTC, SEC22B, EPHX2, TMEM140, FMO2, NPR3, PRXL2A, ASIC4, IFIT5, KRT83, CCR1, TMEM9B, OXSM, APOL6, TMEM150C, KLHL34, COL6A1, POU2AF1, MYRF, ACBD5, SLC39A5, SPTLC3, TSPO2, SANBR, SERPINB1, SHC2, CMPK1, GZMK, DHRS12, SULT1A4, SGSH, IDNK, OS9, ATF5, TBC1D2, HMGCS2, TMEM106A, MICAL2, CMTM1, PLXDC1, RHEX, RAB9B, RGL1, CPPED1, TCF25, CXCL2, SPRR3, AHDC1, REP15, ARHGEF28, TICAM1, DPP4, ATP8B1, TPCN1, TIMP3, TOB1, NR1H3, GPCPD1, IL2RG, HHIP, OAS3, PNPO, CYB5R1, PXMP2, CCRL2, BCL3, MVB12B, PSD4, CNR1, AKAP19, MAGIX, DPF3, TENT5C, TMCO4, ACAP3, RASGRP3, S100A14, YPEL2, MAML3, IFIT3, DAPK2, ADAMTS1, PLCG2, CD36, CTSB, PRKCA, SLC20A2, CLIC5, SMAD6, AAK1, SSUH2, HDHD3, TSPAN8, ADAP2, PNPLA7, PPP1R3C, GPAM, SPRR2E, PGAP3, SI, TCF7, GALC, TSPAN18, SULT1B1, GALNT16, JUP, NTRK2, RNASE1, PPARA, SLC60A2, RELL1, FHIT, ABI3BP, SPNS3, VTI1A, ANPEP, ADAMTSL5, RSPH1, VIL1, PITX3, EBF4, SMAD7, TFF3, CD2, COL3A1, PEG3, DNASE1L2, PARP14, NAAA, NEDD9, SAMD5, FABP1, HERPUD1, CD3D, EFNB2, HOXB2, TCEA3, TMEM62, SMPD1, ALG14, G6PC1, LPAR1, NTN4, SDCBP2, IGSF22, TUBA8, SIAE, AREG, AKR1C4, ACSL1, BIRC3, SLC25A20, MRAS, SERPINF1, SEC16B, ABHD6, SNX3, GGTLC1, PRDM1, PFKFB4, NNMT, FUT2, PTPN18, CREB3L2, VSIG2, SUCLG2, PLAAT2, TMEM176B, MEX3D, KLHL41, PSEN1, C4B, GSTA2, CST3, LILRB3, CALML4, LRRC24, CDH17, RABEP2, MSRB2, VEGFA, KCNJ13, DNAJC1, MIA, SDC1, C1RL, CHST6, AP5Z1, FAM13A, SCD5, GSTM4, B2M, SYBU, FMO1, ABCG8, CDC50B, SLC34A1, COMT, FHIP2B, ZSWIM8, SLC2A2, BIN1, GSTM3, ALPK1, ADAMTSL4, SFXN3, NPPA, SIRT7, FLNC, MLN, FUT8, C11orf86, OSBPL7, KLHL27, TCTA, PDZK1, ATP10B, TMEM229A, IGFBP3, VWCE, GGT1, RTP4, PMM1, MYO7B, COL5A1, HHLA2, LSP1, ABCC10, SERPINB6, PRADC1, TBC1D9, PLCE1, ADTRP, GRK5, ENTPD5, NUDT18, TMEM14A, ALDH5A1, AOPEP, PITX2, GUCA2A, NUCB1, MXRA7, EPPK1, MYO7A, DECR1, H2AC19, ACTA2, CFB, ZHX3, SYNPO, MAN2B2, DGAT1, STAP2, RBP4, AGFG2, BACE1, C4orf33, C1orf53, ABCC2, AADAC, MIA2, TMEM185B, TXNDC15, TSKU, RDH10, CA2, LAT2, KBTBD13, HGD, CUL9, XPA, CCR5, PHYKPL, DQX1, CES2, IL32, TDRD7, SLITRK6, TNFAIP3, CCDC68, MYO15B, P2RX4, AMIGO2, ANXA13, LAMP3, SLC28A1, HEBP1, ARSA, CSAD, ST8SIA4, ADI1, COL27A1, CTSE, RBP5, GALNT4, DHRS4L2, UGT2B11, PLA2G12B, GNS, CLDN4, CPQ, C3, SLC27A2, ZBTB20, GBA1, GMFG, LUM, ENPP3, ATP6AP1, SOX17, ECM2, S100A16, CANT1, NR2F1, EPSTI1, MICOS10-NBL1, PYGO1, ALPP, RNASEK, MNMIP1, SH2D4A, PXDC1, EFEMP1, SLC6A4, TMEM45B, CYBA, ZFP36L2, PPP1R14C, RASA4, CASP5, PHC2, RCOR3, SLC15A1, ATP1B1, FCSK, UGT2B7, SCARB2, FOXP4, ASL, PECAM1, TMC6, KLF5, ADAMTSL3, ARFRP1, NPM2, TCEAL1, AKR1B15, TIPARP, CCDC92, PVR, ADH4, STX12, ORMDL3, CPTP, DNASE1, CPEB4, KISS1, DUOXA1, APOA1, ZFP36, LTBR, CEACAM6, AP5S1, NMUR1, ADGRG7, AIFM2, CSRP3, CACNB2, MAF, EPHB3, SAMD10, UTS2, CPE, THRA, TPPP3, LRATD1, FAM89A, GPX2, GPD1L, SEMA4G, MEI1, PRAP1, TBX10, SULT1E1, DNAJC15, AHR, SSTR1, LONP2, ITCH, WDR13, UBE2D4, PPARG, ADRA1B, RBP2, SFRP5, TMT1B, LYG2, VCAM1, SHFL, MAMLD1, DNAJC30, LONRF3, DHRS9, SLC2A5, CYB561D1, REEP1, SPON2, ABCG2, ARRDC2, PCBD1, ZNF524, FBXO6, RASD1, C20orf204, PTPRM, EPDR1, SLC2A7, AQP3, FKBP11, ERGIC1, GATA6, ANTXR2, KIF26B, CRYAB, HPGD, TEP1, ANKAR, P2RY2, RAB11FIP1, TRAPPC2, CTSZ, ITGAL, CRTC3, DUSP22, DEFB1, ME1, TMEM238, OAS1, LEF1, IL22RA1, MEP1A, HIVEP3, SOAT1, ENPP2, KIAA1217, ACKR3, ITPRIPL2, MACROH2A1, AQP7, SLC10A3, TNS1, MYL5, PKDCC, ZSWIM5, MTMR14, MMP19, KIFAP3, ME3, SLC46A3, MTARC2, ZCCHC24, IFNAR1, CCDC149, AMN, PTPN3, HAAO, MYZAP, TRIP12, DLC1, IHH, SPRYD3, MPC1, C3orf70, ANXA6, LGALS2, APCDD1, JUN, NEK6, PGA4, CFH, ANO6, CAMK2N1, RHOB, CNKSR3, GBP3, DNAJC22, SCIN, TTC38, EPHX1, HNF1B, FBRSL1, NFKB1, MTHFR, SORBS2, IFIH1, LMO7, CPEB2, ZNF563, BTNL8, PPP1R27, SULT2A1, MYO5B, ACE2, AGPAT3, RASL11A, RRBP1, ARAP2, NUGGC, CTSL, C1orf116, SFXN5, TRADD, TLR1, SECTM1, ANG, CXCL17, ZMIZ2, TMED6, AQP10, SERTAD2, VWA1, FCGR2A, HEXA, CLDN2, TMEM51, CREB3L3, CARD11, CCDC69, BCAP29, FCGR3A, EGLN1, CLHC1, BMP4, SMLR1, TNFSF12, TSPAN3, AKAP1, RSPH3, INAVA, ZFPM2, TFEC, CHN2, CPEB3, NOBOX, TOLLIP, ADGRG3, DISP1, SVIL, HPR, PMP22, ABCA5, VPS28, CUBN, PPP6R2, BCO2, COL14A1, SMYD2, MS4A18, PLA2G10, TMEM222, UGT3A1, DUSP18, SP7, COXFA4L3, PLAC8, DEPTOR, NYNRIN, SYNGR2, FCHO2, PTPRR, C2CD2L, ATP9A, LAPTM5, DNPEP, IFNGR1, NBPF10, DAB2, MOK, P4HB, MPC2, GOLGA7B, NR2F2, SH3KBP1, POM121L12, RNASE6, SLC37A4, CMPK2, ACOT4, LTC4S, TNS3, USE1, PLEKHB1, NPL, RBBP8NL, FAXDC2, HR, TMEM87B, ARHGDIG, LRG1, NBPF8, SPRYD7, VILL, DGAT2, PDGFRA, HGSNAT, GLP2R, CTIF, SLC67A1, CYP4V2, ACY1, KRT8, CACNA2D4, ACOT11, GGT5, SLC51A, FUCA1, FBXL15, TMEM82, CFAP184, RTL8B, GIPC2, FGD3, FAHD1, ABLIM3, LDLRAD4, GGACT, TSPAN1, GSTM1, CYP1A2, PARP9, RABGAP1L, DECR2, EFNB1, PACS2, TLN1, PCSK5, CLRN3, ACSF2, ETHE1, CAMK2D, GPD1, WDR81, TRPV6, GNA11, GALNT6, ZBTB4, MEF2C, LRRC31, F3, CYSTM1, MGAT4A, SIL1, LGALS4, GLS, PARP10, SH3TC1, BCORL1, HNMT, ANKS4B, STING1, HIPK3, WLS, SLC1A4, COL4A1, SMIM5, FOXF1, CSF3R, BAG1, TMEM171, HADHB, RSPO3, BMPR2, KRTAP10-5, BFSP2, FMO5, STUM, NR3C1, CAPN5, OTOP2, SLIT3, PHGR1, TRIM63, CA13, ALDOB, USP3, FBP1, KIAA2013, PLEKHG1, ARHGDIB, DPYD, CSRNP1, MGST2, LIF, TRIM14, CAPN13, HCAR3, FUT4, S100A1, UGT1A6, LRP10, ABHD3, RUNX1, IL17RA, TRAK2, IL40, RASEF, KRTAP3-1, HNF1A, CD47, APOBR, GSTO1, PDPK1, PTK2B, MYD88, PIGH, OVOL1, CDS1, SLC1A1, MYOM1, NCOA7, NECAB3, KIR3DL2, SGK2, ITGB7, C1orf210, HAND1, NUDT19, AGXT, FMO4, ANXA4, CLDN23, MAP3K13, SEC14L2, HNF4G, MS4A10, PON3, CYP27A1, FILIP1L, A2M, DAPL1, NHSL1, MXD4, ZNF276, CDHR2, JCAD, RNF103, GJB2, GREM1, B3GNT8, MXD1, OSR2, APOBEC2, SCAPER, FUOM, MALRD1, ALDH1A1, PLEKHM1, GARNL3, SFI1, SETD7, FAM174A, SEMA3B, ELF4, SEMA3G, ARHGAP6, IRAG2, ZNF446, CEL, ADCY9, BDH1, PI3, GATA3, UGT2A3, COBLL1, FERMT1, PDK4, ABCC6, SPPL2A, LCT, ASGR2, ST6GALNAC2, AGT, ZNF428, NRL, CYB561D2, CHRD, CTDSP1, OR7E24, LRMDA, MON1A, EPHA4, PRSS23, BLNK, RCAN1, MPPE1, PCSK7, AGR2, ACSS2, CCDC9, AIG1, HEXIM1, DUSP1, GASK1B, MTUS1, ACADS, SLC46A1, CCL13, S100A10, JPH2, C1orf115, MGST3, MARCO, ITIH3, NR1I3, DNAJC3, VNN2, NEURL3, GSTK1, OAF, VMAC, SGMS2, HLA-DPB1, ZNF575, BATF, PPIC, KLF3, SPRR2D, PIWIL4, OR8B8, FAM222A, SPATA20, CASP8, MESP1, PRRG4, FAM151A, SLC27A4, MROH1, TTC28, INMT, RDH5, TAGLN2, NANOS3, CPXM2, SKAP1, NEXN, SLC22A23, PLXNA3, ABHD14B, NOL3, DCN, CCL14, CA5A, PYGB, MAFB, PRDM16, PCK2, ALAD, SMIM7, DHRS7, ATP7A, KCNIP4, S100P, WNT11, RHOBTB3, HSD17B2, TANC1, PPP1R3D, SCP2, SHANK3, COQ4, KCNJ3, STIM1, SLC49A3, NUDT8, RAMP1, TNFSF10, PLEKHA7, ZNF703, ABHD14A, TM6SF2, HYKK, UNC93A, CLIP4, CHCHD10, TGM2, BAHCC1, TMEM117, MPZL2, CARD6, AZIN2, SFT2D2, FBN1, CTSA, CAPS, GALT, APBB1IP, MST1, FZD4, ATOSB, CEACAM1, BORCS7, NCF2, ACO2, FOLH1, EDNRA, MISP, RMDN3, SPRR2F, C5, ARL2BP, C6orf89, C5orf24, ARHGAP27, SCO2
